Source: Rummagene, which extracts columns of genes from supplementary tables. Genes are given as human symbols even where the study used another organism, and not in the table's order.

Genes (20): B3GAT1, CCR4, CCR5, CCR6, CCR7, CD27, CD28, CD38, CD4, CD69, CD8A, CTLA4, CXCR3, CXCR5, ENTPD1, FAS, IL7R, PECAM1, PTPRC, SELL
Column: bmjopen-2023-079582.nxml--Cell_surface_marker
Caption: T-lymphocyte panel that will elucidate any temporal changes in the T-lymphocyte compartment after transplantation (**table 2**)  Cell surface markers of interest used in the T lymphocyte full spectrum flow panel for the Immunology of THymectomy And Childhood CArdiac transplant studyCD45CD45RACD3CD4CD8TCRγdCD25CD27CD28CD31CD38CD39CD57CD62LCD69CD95CD127HLA-DRCCR4CCR5CCR6CCR7CXCR3CXCR5PD-1LAG-3TIM-3CTLA4Tetramer (lytic)Tetramer (latent)Viability

Paper: PMC10603490
